Gene lists read by software from the paper's tables and supplementary files (Rummagene). Names were converted to human gene symbols, whatever the organism studied; row order is not kept.

Genes (1575): TMED10 S100A4 ANP32B SRRM2 TLCD1 NDUFA8 SEC61G OAT UGDH DOCK5 RPS2 AP1M2 GEMIN4 PRSS3 PUM1 USP9X LUC7L3 PSMC5 UBE4A TOMM40 FAF2 GTF2I ZFHX2 MTPAP TMEM209 DDX17 RPL12 ALG6 AUP1 PPT1 PPIB RPL31 MIIP SSR3 CBX8 TCOF1 ASCC3 UQCRC2 UBR4 TUBAL3 FAR2 PABPN1 LMNA MRPS31 SPCS2 SET TUBB6 ATP1B1 ERBB2 GMPPA SKP2 EPG5 VWA8 FEN1 PEX6 TIMM17B ARF5 SLC37A4 MAT2A KDELR1 ATP2A2 COQ6 NUP205 PEX16 SYNGR2 NDUFS1 DSTN YBX1 TBC1D15 SDF4 MRPS12 SFXN3 XPO5 SMARCA4 GTPBP4 MAP2K2 SERPINH1 MRPS17 LARP1 DENND2D AGPAT2 RPL37A CCT3 DOLK TMEM63A EXPH5 CAMK2G TUFM ATP2A3 ACADM RAB14 SNRPE RUVBL1 PRODH RPL38 COX5A FAR1 CYBC1 AGK CLK3 RPL18 PLK1 EIF3A MBOAT7 TPD52 DLAT KRTCAP2 SLC25A26 GGCX BMP7 OXA1L SUGP2 SLC35B2 CCT2 ANXA1 RFC1 ARL6IP4 RAE1 RPS6KA1 PNN LYZ PEX3 KPRP STEAP3 COQ8B MYO9B HNRNPM CPSF6 YTHDF2 EPB41L1 MT-ATP8 NUP98 ARMC9 UBE2G2 DDR1 DHRS13 MAP7 PISD RAB21 PKP2 PIGS SLC16A2 MON2 PRPF6 SNX8 ARHGAP32 COG3 ADNP BCAP31 MACC1 HACD2 RBFOX2 GANAB MPV17 OSTC TMEM70 COG4 KIF16B HSPA8 SLC25A32 CDK5RAP1 KIF5B IDH3A GCLM OPA1 HNRNPH2 TMEM165 NCLN PCMT1 SRPRA RARS1 VARS1 TELO2 CNIH4 MRM2 FABP5 PDHB FAM91A1 HID1 ABHD11 DHX57 ORMDL3 DAPK3 SLC33A2 ODR4 S100A14 GOSR1 TOP2A CDIPT ERAL1 TMCO1 SAMHD1 TEX10 RNF213 RBM15B IMP3 USP7 LTN1 COG6 TMEM11 GLMN ABTB2 RAB2A HSPA1A CCT4 MRPL23 SEC63 MT-ATP6 TACSTD2 DARS1 KRT18 MYO5B MELK XRCC5 PPP2R1A PKP4 MATR3 SULT1A4 MRPL22 RPS13 RPS15 TTC39A RDH13 NACA OCRL U2AF1 DYNC1H1 ELOC AFG2B ARHGDIA MAGT1 COPZ1 SPG11 CDK5 UMPS NAP1L1 CLPX SCYL1 GCAT FGD5 TUBA1B MRPL38 DHRS7 RAB20 RIC8A EPPK1 NDUFV2 EIF2S1 RUFY2 RPS19 HACL2 DDX6 NUP43 MT-ND6 ACTB RNPEP CAPZB PPTC7 CSE1L CNOT9 RIPK3 CCN1 CDC6 SRSF11 XPO4 PDZD11 POLR2B SMC2 PNKD EXOC2 PTGES2 RPS7 IPO11 PRDX3 HEATR1 ABHD14B ILK POLR2H MSH3 HAX1 KPNA2 MRPL21 NAMPT GAPDH BCLAF1 RPS28 TIMM17A HADHB CLASP2 EIF3K RPS10 MRPS24 MOGS RPL10 SLC25A19 CDC42 MAB21L4 NUMB PDK1 SHROOM3 ARFGEF2 MRPS27 LAD1 TNRC6B IQGAP3 NDUFB5 RPS4X COX5B SAV1 SND1 S100P PDCD6 PFKP GSS RFC2 GNG5 P4HB SUN2 PHKB UCK2 COG7 COPG2 ACACA RDH10 TENT2 RBM15 RDH11 GTF2A2 NUMA1 UQCRC1 UBIAD1 SYNCRIP AAR2 REEP5 ESRP2 TRAP1 GSTK1 RPS8 SNRPD3 MRPL24 MRPS5 MT-CO3 IDH3B IQSEC1 VPS54 PTDSS1 DDB1 TUBB OGT VAPA SRP68 HNRNPC GAK GIPC1 CDC20 SSR4 CAPZA1 RHPN1 AP3B1 LPGAT1 NDUFB4 PHKA1 CAMK2D SUCLG1 MRPS15 RPLP2 CSRP1 ITPA EEF1B2 RPTOR IMMT CDC73 UNC13D NDUFAB1 GBF1 CDKN2AIP DALRD3 PHB1 G3BP1 TCERG1 SAMM50 BTAF1 SCRIB TKT RUFY1 RPS20 SLIRP MSH6 IPO5 FAU ELOVL5 MT-CO2 EIF4G2 SLC27A3 RPS6KA4 RPS3A RPL35A MYO1C GRN IARS2 XPO7 SNRPD1 MFN2 CAND1 SAR1A SRRM1 DDX21 RPL30 CIAO2B STAT1 POLQ CYB5R3 NUP160 UCKL1 DNM2 RCN2 RAB22A FAT1 IPO13 EXOC3 HSP90AB1 DDRGK1 TUBGCP4 SSBP1 PSMA5 DPM3 EXOC4 SPTAN1 RPL5 EVI5L SLC25A4 RPS3 COQ8A DDX47 RPS16 SUCLG2 ZC2HC1A FUBP3 IRAK1 AIMP1 PDZD2 HIP1R TXN VPS13C ICMT HK2 METTL15 MRPL10 ATP5F1B NONO APOOL PHLDA2 SNAP47 IPO4 NDUFA7 ATP5F1C HNRNPA2B1 TRIM21 NSUN5 CLPTM1 SLC27A4 NUDT21 AHCTF1 MRPS16 MRPS9 VDAC2 PLCH1 MRPS11 HSPA5 GART MMAA SLC25A11 ERMP1 SMPD4 MYO1B NDFIP1 KRT17 SUSD2 RCE1 HUWE1 SRSF7 S100A11 NUFIP2 SEMA6A TUBA4A RAB5B TTF2 PRRC2B EIF3B MYH9 PPIA TOMM22 MRPS7 LPCAT1 HK1 PSAP PURB NUP35 TUBB3 MISP TARDBP RAB3D FXYD3 ACTR2 RNPC3 ATR MAP2K3 VGLL1 REPIN1 EIF5 DNAJC10 AURKB VKORC1L1 NDUFS8 EEF1G COPE THRAP3 CDK1 TUBGCP2 DIAPH3 AHNAK EIF2B5 MICOS13 ACOT8 CUL4A SEMA3C COPB2 COX4I1 PTGES PPP1R37 DDX20 AHR DYNLT1 NUP93 DUSP23 KDM1A ARF6 RIF1 ACADVL SCAMP2 CAMSAP3 PATL1 DAGLB ATG9A DAAM1 CDS2 HSDL2 DHCR24 CYB5R1 SPCS3 LUC7L2 TUBA1C RO60 RPS18 TAP2 TARS2 TMPO RPS5 PREX1 COPB1 ACSL1 DLG5 RPL7A RPL14 SLC25A15 EZR ADAR RPL7 CDK9 PNPLA6 TRABD DHX9 COX6C YTHDF1 SPCS1 TMED4 PC RCC1L PLEKHA7 COG2 INPP5K RPL21 YWHAQ SURF4 SCOC DCXR UBAP2L ARHGAP1 STT3A TECR POF1B SMARCAD1 PTPN1 KCMF1 GRB7 RPS12 CLN6 ATXN7L3B C1QBP TMT1A PTRH1 ATP6V0D1 ARAF RPS24 SLC39A11 CLTC NCKAP1 MACF1 DDOST RPL35 JCHAIN DNAJA2 GPD2 GNA13 RBPMS MTHFD1 RHPN2 LGMN RPS27 MYO6 KIAA1217 MRPS30 PARP1 METTL13 GTPBP6 MCCC1 EIF4E MTG1 ATP5F1A TRIM28 NDUFA13 SKIC3 COX7A2 VDAC1 LAMP1 MSH2 SON EFTUD2 MRPS2 MRPS21 VAPB TTK RPN2 HNRNPF AP3D1 YWHAZ IMPDH2 RPL18A HEATR3 VPS51 ESYT2 SACM1L ARFGEF1 SULT1A1 LRRC40 NCEH1 FRMD4A ACTL6A SLC5A6 HPDL HNRNPH1 RACK1 EBP FLII SYPL1 TNFAIP2 IQGAP1 LMAN2 CPVL SLC25A5 H1-0 RFC3 TNPO3 RBM14 TSNAXIP1 RARS2 RAN INF2 SDHC GNL3L RPS6KA5 STT3B PLEKHH3 XRN2 UNC45A INTS3 TBC1D9B CBX4 WWP1 MAGED1 OGFR DNAJB12 COPA MPDU1 SLC39A7 RPL23A TIMM50 RAB10 PRORP IMPDH1 DHX15 CTSZ YWHAG PABPC4 SRPRB SLC1A5 NDUFS2 TRAM1 JPH1 POLD1 AP2M1 ALG3 EIF2AK2 GSTM3 C2CD2 DHRS7B MTERF1 MAN2A1 HSBP1 ILF3 TTI2 TAMM41 CDC42BPG STARD3 RPL15 ALDOA H1-5 SCAMP3 PSMD5 NDUFA1 VPS13D PLEC HYOU1 TARBP1 SNTB2 EXOC6 ANXA11 COPG1 RHBDD2 CIAO1 NDUFC2 PRPF38A FIRRM RRBP1 SPTLC2 RSRC1 CISD1 CPNE3 VPS53 TBCD SLC25A6 NDUFS6 PTBP1 MCM5 PSMD3 EIF2B4 KDELR2 MRPS23 MRPL12 SLC25A1 HECTD3 SLC25A22 SLC25A3 ATP6V1A ACAA1 MAPKAP1 VKORC1 RFC5 EEF1D SGSM3 USP36 THSD4 DNAJB11 HSPB1 CYRIA LARS1 RSRC2 LPCAT3 SNRNP200 RUSF1 GCN1 RPS6 DYNC1LI1 ENY2 RPL22 NCAPH ATP6V0C RPAP1 TSPO ARL2 HSD17B12 GOLPH3 MAD2L1 CDKAL1 EIF3D SLC67A1 GAPVD1 KPNA4 CPS1 GALK1 DPM1 ALG5 CFL1 VPS8 THADA MRPS26 SCD TUBB8 BCKDK LRBA KIF22 FXR1 RALY ECT2 CTPS1 PSMC1 HELLS MAGED2 NDUFB10 FASTKD4 LSR MRPS34 MRPL4 SLC16A3 DDX28 P4HA1 PIGU ATP5PB POLDIP2 XPO1 PSMB5 COXFA4 RPL8 CPT1A EXOC1 PTPMT1 CDC16 CALU CEBPZ MROH1 RPL9 SEC16A IPO8 ABCD3 CSNK1A1 HHATL EXOC5 TFRC NEFM NEK7 TUBB4A S100A6 ABCF3 CNP TRPS1 CYB5A RTN4 TIMM29 AHSA1 WDR11 CHPT1 PI4KA RAB1A DNAJC11 RPS14 RELCH UQCRQ RPN1 HNRNPH3 NSUN2 MAP7D1 BZW2 EIF3F CYC1 CANX GTPBP10 MPV17L2 CERS2 TRMT2A FLNB TMED9 CTSB THEM6 CREB3L4 HNRNPAB FBXL20 WAPL GUSB TNS4 EEF2 BPIFA1 MIOS CEPT1 KTN1 PPP1CB POR NUCLEOLIN CRTC2 LMF2 CAPS FBRSL1 MRPL14 VDAC3 MTO1 PANK4 RPL13 PFKL RANBP2 NBEAL2 PFKM PYCR2 VAMP3 ALDH1A3 S100A9 STK3 ATP5PD FBL DDX46 H4C1 MEST ZEB1 MCM4 NDUFS3 TM9SF3 DECR1 TMEM65 TMTC3 SLC31A1 CCT6A KRT19 FPGS VPS52 RAB5C AAAS RPS15A ARHGEF2 SLC25A40 PKP3 RPS9 FARSA SRP72 PNO1 TBC1D24 COMTD1 RPL19 G3BP2 TMED3 JUP PHF8 ERCC2 UFL1 HNRNPU CD81 APMAP MCUB TCP1 NIBAN2 MRPL37 ACOT7 EHD2 ERAP1 RPL11 TRIM23 MYO7A DGAT1 TTC27 PXMP4 KHDRBS1 TBC1D30 ERH EWSR1 KDM2A BCAM KNTC1 GTF2H4 MRPS14 AGPAT5 MRPL44 MBOAT2 SEC13 CORO2A ARFGEF3 RPL32 SKIC2 CAPN1 AIMP2 C19orf25 SLC25A13 ABCD1 SGPL1 RPL23 PIK3C2A DDX1 DOP1B RHEB ATP5MG CLMN SEC11C ZC3HAV1 PRDX1 NT5DC2 FKBP4 TRIM3 LBR HPS6 ASS1 RTKN SPG7 ECH1 HNRNPD IPO9 ARL1 HADHA CFAP43 RTN3 L2HGDH SRM ALDH18A1 ATP5MK MED23 TMED2 TFAM MRPS6 WWOX DNAJC19 ANKRD27 ATPAF1 NDUFA12 PDCD2L RNASEL RPL34 TP53RK BACE2 DCD AKAP8L ITPK1 RFC4 FASN CYFIP1 ORC5 BANF1 NXF1 EIF2B3 MCU CLU KPNA3 ERLIN1 UTP20 RPL24 MT-ND4 FAM120A PDK3 LARP4B PRPF8 TMEM205 CDK12 MRPL28 FAM3C LRRC41 WASHC4 ARF4 CLPTM1L ALG2 FBXO11 RPL27A NRDE2 SDHA CSTF1 API5 PPP6R3 MYO1D ASPM NF1 XPOT MGST3 PGRMC2 EIF4A1 PIGT MTCH2 LRRC59 LRCH4 NOC2L MTFP1 RTCA MRPS28 STAT3 ARL6IP5 TFB2M UQCRH SLC3A2 ABCF2 SNRPD2 RICTOR TBCA MCCC2 FUS SFPQ PTPN18 RPS29 YWHAB RAC1 SEC24B DHX33 TFIP11 TNK1 SQOR LACTB2 GDPD3 DECR2 NDUFA2 ANXA7 KIF14 DYNLL1 DLD DSG1 BRAT1 RRM2 IARS1 HSPD1 FOXRED1 RPS11 FHOD1 AJM1 CDC37 ERRFI1 NSUN4 GNAS NDUFA9 CSNK1E DSP RAB3GAP1 CISD2 ALYREF ABCB7 LENG9 ZNF316 UTP15 TOR1AIP2 POLRMT BYSL DNAJB6 SRSF5 RPL4 RBM3 SMUG1 SLC25A30 NPEPPS NUP155 PCYOX1 AFG3L2 ATL3 MRPS18B RPL6 ELAVL1 AP3M1 CYFIP2 TAP1 RINT1 BSG SENP3 RPL36 MDH2 VPS4B SRP14 IDH2 SERBP1 PSMB10 FAM50A SNRPF MYO5A NDUFB11 RAB8A TBC1D22B MTX1 MPC2 ATP6V1H DUSP12 TMX1 MOCS3 RAB7A DYM ETFA TFAP2C ATXN2 LARP4 SDHB MARK3 LUZP1 PCID2 RPL17 AP2A1 PDLIM5 CHTF18 SMC4 CNOT12 CCDC47 CCAR2 LDLRAP1 MGST1 AURKA ARMC6 MMS19 RTCB PPP1R13L UBAC2 TTI1 MAP1S PMPCB CDK2 VPS18 PTPRF NCAPG NR2F6 SLC30A7 DHRS1 TMEM132A NDUFAF4 MYBBP1A PHGDH MTG2 LGALS3BP MTX2 DTWD2 ALG1 USP6NL SHC1 ATP1A1 PRKDC MDN1 PLEKHA6 SLC7A5 POP7 RBM47 NDUFA10 ACAD10 ALDH2 HNRNPK ACSL3 PLD2 ADCK1 TAGLN2 CHTOP HNRNPUL1 SCFD1 NCAPD2 SEH1L PCBP1 RPL3 NDUFS4 RTRAF NGLY1 MYD88 MFN1 SLC25A16 TMEM43 ATP1B3 SLC25A12 SEC61B EHD4 FAM120C RPS25 RPL13A SMG7 PDS5A SNX4 NUP188 GRWD1 CTSD HSPA9 TIMM21 MYO19 RAF1 EHD1 NTPCR TBL2 CRYAB COA3 EIF4G1 ENO1 MTOR SLC25A33 ASAH1 LRRC1 NIPSNAP1 SFXN1 LYPLAL1 NUP85 PADI2 DIMT1 CYP1B1 MTDH VAMP5 SLC2A1 PCNA ATP5MF NBAS TRMT10C RAB3GAP2 HLTF RPS21 RB1 G6PD PARL RPS27L WASHC5 NOP9 CNOT1 MRPS25 PSMF1 MROH6 DNAJC16 ZNF195 EIF4A3 TMEM14C YARS1 ZMPSTE24 KPNB1 SFXN4 SEC22B EARS2 DNAJA3 NDC1 MCM3 S100A16 TM9SF2 MLF2 IPO7 FANCI ERBB4 MAP2K7 SLC25A25 TMX2 RPLP1 TGM1 PCK2 RETSAT ZNFX1 NUP62 HDLBP FANCD2 UBE3C NDUFS7 DCAF7 HMGB1 DROSHA NPM1 HIGD1A ATP5PO PEX11B ITPR3 NUP214 RAB5IF PELO HSP90AA1 TUBB2A DNAAF5 DDX23 CACYBP LYPLA2 PIGK TUBGCP3 LRPPRC ZWILCH ACLY PPP6C YIF1A ILF2 PIK3R4 AACS PRKCD KIF23 SKIC8 NDUFB9 PGRMC1 NCAPD3 TM7SF2 ISOC1 TK1 TP53I11 RPL10A SPNS1 HNRNPL SLC25A10 TMEM263 SLC33A1 ERGIC1 CAPNS1 SERHL2 CASP8 RAB18 ERLIN2 CHP1 DNAJA1 ZW10 ESYT1 AIFM1 CNOT8 RUVBL2 SLC25A35 S100A8 ACTR3 HACD3 PGAM5 STOM MRPL13 RAD50 SULT1A2 ELOVL1 SRSF1 TRIM27 TDRD1 U2AF2 ATM RABL3 CLPP DDX5 ORC3 ATAD3B RAB29 ACAT1 COG5 RPS23 TRIM29 UPF1 XRCC6 HNRNPR RAB1B SPTLC1 FLNA IRF2BP1 PLAA PABPC1 EMD PLCD1 PLXNB2 MT-ND5 FIBP DTYMK XPO6 STK17B PCBP2 CKAP5 CKAP4 GNB1 MARK2 PRKAA1 RER1 RAB13 SFXN2 NEK6 CCT6B UQCR10 TUBB4B EXOC7 NAV1 ARPC3 PDS5B PDXDC1 DARS2 PPL NDRG1 TNPO1 PEX1 PHB2 EPRS1 VAMP8 RPL28 HM13 DNAJC13 GPD1L MRPL47 GNB2 GUF1 PPP2R5D SLC25A17 S100A10 TSFM COG8 HSD17B10 EPHX1 SNX2 NUBP2 RAB5A DAD1 PTBP3 NDUFV1 DHRS2 MSTO1 FASTKD1 SEC23B DHCR7 ANXA6 PUF60 NDUFA6 MRPS35 HOOK2 PYCR1 PPP6R1 CHCHD3 FASTKD2 ACOT9 FASTKD5 SMN1 TFB1M GSE1 ARPC1B HSP90B1 YME1L1 LRRC14 SCFD2 TMEM126B TRIP13 SLC35E1 NR4A1 SMARCD2 NSF ARL8B DEK DEPDC1 DAP3 COMT ATP9A NCAPG2 TPRN LDHA SMARCE1 PRXL2A ARGLU1 ABHD12 SLC25A24 SEC11A ATAD3A CDC42EP1 LONP2 TBC1D31 PDIA6 TMEM126A CARMIL1 PTCD3 MCM7 ABT1 CAD TMEM33 GLT8D1 CDC23 SACK1H SH3BP4 PRKAG1 RPL29 PRPF31 GLS JAK1 SRSF3 RPL27 RANBP17 SLC25A46 CTNND1 HNRNPA0 MRPL16 GNG12 ARCN1 MRPS22 PSMD6 PDCD6IP TGFBR1 DERL1 HEATR5A STAU1 WDFY3 TRIM14 SNRNP70 COQ5 OXSR1 NDUFA5 ANKRD28
Column: mmc2.xlsx-Supp_Table_S1_-_ProteinGroups-Unnamed_6
Caption: (SAINT). The 1,700 unique protein groups identified by mass spectrometry from the co-immunoprecipitated proteins (**Table S1**)  Data S1. Tables S1–S5

Genes (301): TMEM65 DDRGK1 S100A16 ERMP1 SCAMP2 MPC2 RPL21 SEC22B RPL6 U2AF2 ATP1B3 SRP14 ARL6IP5 DHRS1 SUSD2 YBX1 PGRMC1 MRPS2 RPS26 SDHB DHX15 EIF4G2 RAB6A EIF2B3 FLNA TMED4 MGST3 RPL7 S100A4 ZMPSTE24 MTCH2 CDK12 TAGLN2 RPSA EPHX1 NDUFB11 HNRNPAB DAP3 TCOF1 PARP1 SRP72 BCAP31 RDH13 MRPS16 UQCRH RPL17 TMX1 CISD1 RAB2A S100A9 UBE2N PPT1 HNRNPA1 RAB1A HDAC1 NDUFB5 CANX CYB5R1 RPL26 TM9SF2 TMED10 HADHB MRPS7 TUBB6 HNRNPL MRPS25 SET ARL8B PRXL2A GDPD3 S100A8 RAB14 GAPVD1 RAB5B TUBB2A RTN4 EIF3B TACSTD2 MRPL22 RPS29 POR TUBB8 RPL19 TNPO1 ILF2 ATP5PB RAB21 SLC3A2 MRPS31 RPL37A STOM HADHA MRPS9 PPP1CA RPL31 ATP6V1A ABHD12 IQGAP1 TMED9 GPD2 MRPS14 NDRG1 RPS28 TMEM205 RPL27A XRCC6 LAMP1 DAD1 MOGS TPD52 RPL13 SYNGR2 S100A14 RPLP0 ERGIC1 CCDC47 RPS19 EEF2 SFPQ SLC16A3 FAU CAPN1 RPL5 CERS2 LMAN2 MRPS5 RPL34 MRPS22 SEC61B VDAC1 RPL35A TRAP1 DPM3 FLNB COX4I1 RAB5A ILF3 PIGU DDX21 RPLP2 MRPS26 DDX1 CSTF1 HNRNPK VAMP8 RPL10A LPCAT3 RUVBL1 ANXA7 RPL18 BCAM KPNA2 CYB5R3 HNRNPU MRPS11 HSP90B1 SRSF7 SEMA3C SRSF11 NDUFB9 MRPS21 H1-3 NPM1 FXR1 ATP5MK STT3B RAB7A RPL4 SRSF3 BYSL XRCC5 YWHAQ RTCB SQOR ACSL1 PTPN1 SERBP1 RPS8 PTBP1 RPL3 RPL30 RRBP1 RHOC LUC7L2 HNRNPC MTX1 RAB11A HNRNPR AHSA1 RPL13A STK24 TMED2 XPO5 CYB5A DHX9 TARDBP KPRP DEK RPS10 RPLP1 CKAP4 VARS1 IPO7 TFAM AP3B1 UQCRC1 IPO5 RPS5 RPL27 TMX2 PTCD3 KPNB1 RPL15 RPS15 TRIM28 DDX17 IPO4 DPM1 BSG KHDRBS1 G3BP1 S100A11 NCEH1 PGRMC2 MRPS27 ACTA1 SDHA PABPC1 HEATR3 EIF4G1 RPL7A SCAMP3 COQ6 INF2 NDUFS8 SLC1A5 GSS RPL8 CDK2 TUBB3 SERPINH1 MRPS35 RAB3D EMD CSNK1A1 RPL12 ANP32B DDX3X TBCA H1-5 COPE TMPO TOMM40 PABPC4 FAM3C RAC1 ACAA1 RPL35 EIF4A3 NAP1L1 RPS6 LRRC59 MRPS17 ZC2HC1A RPL18A MRPS18B RPL32 TBL2 HELLS RPL23A MT-ND4 LARP1 MRPS23 RAB8A SEC63 CLTC APMAP BZW2 RPL10 EIF2B5 SRSF6 ANXA11 RDH11 DDOST H1-0 EIF2S3 COX5B RALA AP3D1 MRPS34 NUCLEOLIN ALYREF ACADVL RPS2 STAU1 ATP1B1 SLC30A7 RPL36 CYC1 RPS12 HNRNPUL1
Column: mmc2.xlsx-Supp_Table_S2_-_I-III_ST_GM-Unnamed_1; mmc2.xlsx-Supp_Table_S2_-_I-III_ST_GM-Unnamed_16
Caption: (SAINT). The 1,700 unique protein groups identified by mass spectrometry from the co-immunoprecipitated proteins (**Table S1**)  Data S1. Tables S1–S5

Genes (11): RPA1 SF3A2 MAGOH RC3H1 GANAB PAN2 RPA3 UBL4A MDM2 UBC RPA2
Column: mmc2.xlsx-Supp_Table_S2_-_I-III_ST_GM-Unnamed_17
Caption: (SAINT). The 1,700 unique protein groups identified by mass spectrometry from the co-immunoprecipitated proteins (**Table S1**)  Data S1. Tables S1–S5

Genes (590): SEC61B MISP CDK9 PDCD6IP ATP1B3 RPL17 NDUFS1 MRPS35 RARS1 CKAP5 OAT RFC3 FASTKD2 ATP5MK SLC25A10 PLN RPL13A DAP3 YWHAQ RPS27A DDOST PRKDC UQCRQ RAB14 RTKN CKAP4 MRPL13 RPS11 DSP H1-5 RPS28 RPL9 VDAC3 PPT1 ACTB HADHA GSTK1 RPL21 SRP9 S100A16 PKP3 TUBA1C TIMM21 RAC1 ATP2A3 MSH2 HAX1 DSTN XPO1 CSE1L TKT SRRM2 RPS15A IDH3A ABCD3 EIF2B4 MTFP1 AHNAK RAB7A RPL37A TIMM50 UNC45A CYCS SDHA ERGIC1 COPA HACD3 RPS25 DDX3X ALDH2 SLC25A12 MRPS5 CHTF18 RPL35 PSMD3 NUP205 CUL4A PKM PTBP1 PABPC1 S100P ATP2A2 CYB5R3 SNW1 SRP14 ARL6IP5 SEC61A1 ATAD3A LRRC59 ILF2 DCD ATP5F1B MYO1D ATP5PO HSD17B12 MRPS21 TOMM40 SYNGR2 HSP90AB1 SLC25A5 DDX21 RPL28 PARP1 GALK1 TMPO RPL30 EMD FASN NONO FAM120A TFB1M DYNLL1 RPN2 CDC5L HACL2 MYO1C SPTLC1 FEN1 RC3H1 SUSD2 IDH2 RPSA SRP68 TUBB8 CAMK2G MRPS25 RPS23 ARF4 UBC MCU NDUFA10 FASTKD5 PGRMC2 TMX1 MARK2 FAR2 DNAJA3 RPS24 ERAL1 ILF3 SRSF7 NCLN KPNB1 RPL5 DARS1 MAP2K2 S100A4 EIF3E RPL7 H1-3 COXFA4 TNPO1 CPNE3 GTF2I RPL3 RPL24 RPS29 FAM3C LPCAT1 EEF1E1 IDH3B PTPN1 CALR PHGDH UBL4A ARHGEF2 ANXA7 PRDX1 POLRMT RPS6 RPS26 ACOT8 SFXN4 MRPS31 ABCF3 RPL37 BCAP31 MRPS9 AP3B1 EEF2 SLC25A24 HSP90AA1 KPNA2 ATP5F1A UMPS RPL11 BZW2 NDRG1 RPL32 NPM1 RPL26L1 HADHB NDUFB4 RPS5 SFPQ TECR EHD1 COPB2 CDK1 TCP1 AKAP8L ACSL3 HSPA5 CNP SNRPD3 OSTC TUBB4B RAB6A MAGOH HNRNPD LGALS3BP CYB5R1 DAD1 PRORP ITPA IPO9 KRT18 MTCH2 CAMK2D TM9SF2 STAT1 HNRNPM PAN2 EIF4G2 RAB1B HNRNPAB TMED10 RPS13 RAB5C DECR2 TUBG1 RPL15 CPT1A AIMP2 SNCA MSH6 TUBA1B NUCLEOLIN RPTOR HNRNPUL1 THEM6 TACSTD2 RPS7 GOLPH3 RPN1 PRPF6 METTL15 FASTKD4 CAPN1 TGFBR1 UFL1 PTCD3 DNAJB11 TBL2 NUP93 SLC25A13 ATP5PB PRXL2A FLNA TFAM S100A14 NDUFS3 OPA1 HSPD1 DNAJB6 NSUN2 FMC1-LUC7L2 RPL18 TUBGCP4 MRPS34 ACAA1 SCAMP3 RBM39 UQCRC2 UQCRC1 RPS9 S100A9 PXMP4 RPL29 EEF1B2 CLTC LARS1 MRPS16 RIC8A SF3A2 STARD3 HNRNPA2B1 MICOS13 ABCF2 IMMT CCT4 GDPD3 LMNA XPO7 TAGLN2 RPL12 RNF213 ATP6V1H TMEM33 RPS15 COX7A2 SURF4 RAN CDC37 ALDH18A1 ACADM LRPPRC ATP5MG S100A11 ARF1 SH3BP4 DECR1 MDM2 ELAVL1 RPS12 SLC25A22 EHD4 NDUFS8 RPA2 IDH3G AIFM1 RPL23 SPCS3 STT3B CCT3 SSR4 COMTD1 NDUFS2 TRIP13 GART DNAJA2 CAND1 RPS4X ATAD3B SRP72 RPS17 DPM1 RAB10 RPL10A NUMA1 RPL4 RPS14 EIF2S3 MSTO1 SLC25A3 HID1 ACADVL RPL18A TIMM23 PYCR1 TIMM29 RPL27A XPO4 KARS1 ZC2HC1A SLC27A4 EEF1A1 RPS19 ARF5 UCK2 DNAJA1 YBX1 CSNK1A1 FAR1 COPZ1 SFXN1 SULT1A1 RPS16 STT3A CAPS RAB29 RPL26 CTSB RPS3A MRPL14 DDX39A MRPL16 RPLP0 GPD2 RPS3 KHDRBS1 AGO4 AIMP1 MT-CO2 RPL14 AASDHPPT PHB1 PCID2 VWA8 RAB21 LARP1 UQCR10 CDK2 RPLP2 TUBB SLC25A19 RPS27 RPS6KA5 PGRMC1 MAT2A RHPN2 EPRS1 DNAJC11 TFRC VPS4B ASS1 HNRNPF SEMA3C AAAS EIF4G1 RDH11 SLC25A4 ALG1 ETFA EEF1G HSPA8 NEK7 DPM3 UQCRB VDAC1 ABCD1 SRSF3 IPO7 NAMPT METTL13 STAT3 CTNND1 ADAR CLPX RPL31 HSPB1 TMEM165 SSBP1 HNRNPA1 COQ5 EIF4A3 MRPS15 FXR1 ARCN1 RPS10 UQCRH GCN1 RPL23A RALA NDUFB10 PC VAMP8 SRP54 MOCS3 PCBP2 RPA3 HNRNPK MGST1 MRPS14 MRPS12 G3BP1 NDUFA9 CANX SERBP1 COPE EPHX1 TOMM22 SND1 SRPRA HNRNPU DHX9 RACK1 SSR2 TSPO DERL1 PPIA UQCRFS1 SERHL2 ALYREF RPS2 ACAT1 SLC25A15 DNAJB12 PDXDC1 EIF2B3 SLC30A7 APOOL HIP1R RPS21 RPL10 PGAM5 MRPS26 SRPRB POR RPS8 ATP1B1 TUBA1A LBR TFB2M RPL34 ARL8B MCM7 ATP1A1 KIF22 EIF4A1 CTSD EGFR CYC1 GNB2 MOGS EZR AHSA1 TUFM COPG2 TTC39A RPL38 TUBB3 SLC67A1 AFG3L2 LMAN2 SACK1H COQ8A PLEC XPOT LPCAT3 U2AF2 RPL8 DHRS7B PCBP1 COQ8B SLC16A3 VARS1 TRAP1 TARDBP GRB7 MAT2B TBCA RAB2A RPL19 SEC22B COPG1 COX5B SLC3A2 GSS SLC1A5 EARS2 ABHD14B ELOVL1 ARGLU1 FLNB RPL13 MGST3 TUBA4A DHCR24 RPL6 VAPB PDCD6 COPB1 VDAC2 SEPTIN9 DHCR7 RPA1 KPRP GNAS IPO4 NDUFS7 SFXN2 RPS18 NDUFV2 VPS51 CYB5A ABHD12 RPL27 RPLP1 DYNC1H1 SLC25A6 ETFB RPL22 RRBP1 SLC2A1 RPL7A FAU RPL36 TUBB2A IQGAP1 ERMP1 ARFGAP1 RPS20 SLC25A1 IARS1 BCAM ERBB2 S100A8 RPL35A ATP5F1C
Column: mmc2.xlsx-Supp_Table_S3_-_IIII_ST_GM-Unnamed_1
Caption: (SAINT). The 1,700 unique protein groups identified by mass spectrometry from the co-immunoprecipitated proteins (**Table S1**)  Data S1. Tables S1–S5

Genes (528): HNRNPD NDUFS3 RPL10 MRPS9 RPS27A NDUFA10 MRPS21 RPS9 HIP1R FLNB HNRNPUL1 FAU TFB1M RACK1 CLTC SNRPD3 LMAN2 COPG2 RPL5 PDCD6IP SLC25A10 SFXN2 HSPA5 MRPS15 RPL15 FEN1 RPL9 HSPB1 SUSD2 ELOVL1 VDAC3 MOCS3 FASTKD2 ACADM SLC25A6 HSPD1 HNRNPF RPL21 HSD17B12 H1-3 HNRNPAB SLC3A2 ATP5F1C KPNB1 RFC3 ABCF2 VAPB SLC25A19 SURF4 ARCN1 ACAA1 TIMM23 RPL35 MRPS26 MRPL16 LRPPRC LRRC59 CNP MRPS12 TBL2 TKT DHRS7B DAP3 SEC61B CAPN1 NDUFA9 TNPO1 DDX39A HACD3 VPS4B SLC25A12 AIMP1 H1-5 SERHL2 PRXL2A EEF1A1 ALG1 POR PCBP1 UCK2 PARP1 GSTK1 UFL1 DSP EZR ABCD3 PDXDC1 TUBA4A FAR2 ABCF3 GTF2I RPL38 DCD NUP93 DECR1 UQCRQ TRIP13 DYNC1H1 ZC2HC1A NDUFS2 HACL2 RPS29 DHCR7 CYB5R3 HSPA8 RPL11 PYCR1 RPS25 PGRMC1 SYNGR2 RPS26 HNRNPA2B1 IPO4 HNRNPK STT3B MCM7 RPL12 ABHD14B HNRNPU MRPS14 UMPS DDX21 ARHGEF2 SCAMP3 IMMT RPL36 RPL31 YWHAQ RPL22 TFAM TAGLN2 CSE1L STAT3 TCP1 TIMM21 EEF1G TGFBR1 RPS14 ARF4 MGST3 RPN1 COMTD1 SH3BP4 LGALS3BP EIF4G2 UQCRC1 NCLN TSPO RPL3 CYB5R1 MYO1D TTC39A PC XPO1 NDUFV2 AFG3L2 RPL23 ILF3 TMEM165 VAMP8 CLPX TRAP1 CPNE3 HADHB DSTN PTCD3 APOOL GDPD3 TMED10 COQ8B LBR ERGIC1 CAMK2D ERMP1 SSBP1 SLC27A4 RARS1 MYO1C MTCH2 ATP1B3 COXFA4 LMNA NAMPT RPLP0 HSP90AB1 SLC25A13 RPS6KA5 HID1 RPL13A SFPQ RPL7A SND1 GALK1 SLC25A5 RPS17 EPHX1 ATP5PO DNAJB6 RPS12 CAPS G3BP1 NDUFS1 S100A14 RPS28 CKAP5 DNAJB11 RPL7 PSMD3 DECR2 RAB7A RPL30 PCBP2 GNB2 EIF4G1 DHCR24 DNAJC11 EIF2B4 METTL13 ATP2A2 TUBB RPL8 XPOT EIF2S3 KHDRBS1 RDH11 ALDH18A1 SRSF7 TECR COPA DPM3 SRP14 ATP5PB IDH3B ATP6V1H MRPL14 MSH6 GCN1 RPTOR RAB29 FLNA STAT1 SLC25A1 UQCRC2 DNAJA1 SEMA3C XPO7 RPL35A PCID2 S100A4 SLC30A7 RTKN SPTLC1 RPS13 IDH3A ATAD3B ARL6IP5 RPL37A COQ5 MRPS31 AHNAK SFXN4 S100P IDH2 PXMP4 GPD2 DDOST AHSA1 TMEM33 ALYREF MARK2 MRPS5 PABPC1 SLC16A3 RPL32 TIMM29 TMX1 VWA8 ASS1 AP3B1 SLC25A4 GRB7 AIFM1 ACAT1 TOMM22 CTSD KPRP RPS6 FAM3C CAND1 S100A9 PRDX1 RPL27A RPN2 RPL4 ALDH2 BCAM RPS20 IPO7 EEF1E1 RAB6A S100A8 CTSB RPS23 EMD ERAL1 SSR4 ADAR RPS3A PLEC GOLPH3 HAX1 ATP5MG ACTB GSS ERBB2 YBX1 MRPL13 SERBP1 PPT1 ABCD1 DYNLL1 DNAJA3 FASTKD4 CUL4A ANXA7 CPT1A NUMA1 AKAP8L TIMM50 EHD1 KPNA2 BZW2 TUBG1 MISP SEC61A1 MRPS25 ABHD12 OAT ARF1 TACSTD2 PHB1 ATAD3A PTBP1 SLC25A3 TUBA1B TUBA1A TARDBP CCT4 S100A11 UNC45A RPS24 DARS1 TUBB4B VDAC2 DNAJB12 EIF4A3 RPS11 NDUFS7 DERL1 DAD1 RPS7 CAMK2G KIF22 RPS15A SACK1H RIC8A PPIA SDHA ATP5F1B UQCR10 SLC25A22 PDCD6 DPM1 FAM120A PTPN1 SPCS3 FMC1-LUC7L2 EPRS1 PKM IPO9 HADHA LPCAT3 THEM6 SLC67A1 NDUFB10 NONO RPS19 COPB2 STT3A TFB2M STARD3 CTNND1 NUCLEOLIN RBM39 ELAVL1 ARGLU1 NPM1 RPL24 RRBP1 RAB2A RAB5C EIF4A1 NDRG1 S100A16 RAB10 FAR1 COPG1 SLC2A1 OPA1 TUBB2A CCT3 RPS16 RPS27 MOGS LARP1 IQGAP1 HNRNPM SRPRB RPS10 COPB1 FASTKD5 GART CSNK1A1 ACSL3 PRPF6 ITPA ATP1B1 TM9SF2 RPLP2 COX7A2 EARS2 CDK1 RAN RAB14 RPS4X CDC37 ATP2A3 VARS1 SULT1A1 CKAP4 NDUFB4 PKP3 MRPS35 RPS3 RALA ACOT8 COX5B MSH2 RPL13 CYC1 SLC25A24 KRT18 COQ8A XPO4 MTFP1 EIF2B3 HSP90AA1 NEK7 SRP68 RPL34 ARL8B MGST1 MAP2K2 AAAS SLC1A5 RAB21 EHD4 TFRC NUP205 ACADVL RAC1 TUBB8 MRPS34 PGRMC2 VDAC1 MCU VPS51 ILF2 RPS18 RPL27 TMPO RPL10A METTL15 ATP5MK SLC25A15 BCAP31 RPS8 LPCAT1 SRSF3 TOMM40 DDX3X MICOS13 RPSA FASN FXR1 ARF5 MAT2A LARS1 CANX RNF213 DNAJA2 CHTF18 PRKDC RHPN2 ATP1A1 SFXN1 MRPS16 PGAM5 DHX9 ETFA RPS2 PHGDH RPL14 NDUFS8 UQCRH TUFM OSTC GNAS IARS1 SRPRA NSUN2 MSTO1 TBCA CYB5A RAB1B MT-CO2 TUBA1C ATP5F1A
Column: mmc2.xlsx-Supp_Table_S3_-_IIII_ST_GM-Unnamed_15
Caption: (SAINT). The 1,700 unique protein groups identified by mass spectrometry from the co-immunoprecipitated proteins (**Table S1**)  Data S1. Tables S1–S5

Paper: PMC7522293
